Paper: PMC5071737
Source: Rummagene, which extracts columns of genes from supplementary tables. Genes are given as human symbols even where the study used another organism, and not in the table's order.

Column: WRNA-7-487.nxml--Target_Gene
Caption: to the proof of concept that SMaRT can efficiently promote a functional protein in vitro,**1**  Summary of the Main Publications Reporting the Implementation of a Trans‐Splicing Strategy for Gene Therapy of Genetic DiseasesCFTRMDXDYSF/TTNDMPKCOL7A1, K14MAPTFVIIIHTTRHODNA‐PKcsSMN2CD40L
Genes (8): SMN2 MAPT CD40LG RHO F8 HTT DMPK CFTR
